Paper: PMC13672540
Source: Rummagene, which extracts columns of genes from supplementary tables. Genes are given as human symbols even where the study used another organism, and not in the table's order.

Column: v1.xml-TABLE_1-Purpose
Genes (7): ACTA1, ANK1, BRDT, GATA6, IGSF10, MMP7, YBX2

Column: Table2.xlsx-Sheet_1-Row_names
Genes (182): A2M, ABCA12, ACACB, ACKR1, ADAMTS10, ADAMTS4, ADCY10, AFAP1L2, AFF3, AGAP2, ANPEP, ANXA8L1, ASB12, ASIC4, ATP12A, BCKDHA, BCL11B, BLACAT1, C3, CA9, CACNA1A, CAPN6, CCL20, CD24, CD9, CDH1, CFAP58, CFD, CISD3, CLDN1, CLDN3, CNNM1, COL17A1, COMP, CREG2, CSF3, CSF3R, CXCL14, CYGB, CYP24A1, DDIT4, DIO3, DKK1, DLX4, DSP, EBI3, EGFR, ELF3, EPHA1, EPN3, EPS8L2, ESRP2, EVPL, F10, FAH, FAT2, FGF16, FGFBP1, FOXF1, FOXQ1, G6PC3, GAL, GALNT3, GCHFR, GCNT1, GDF7, GFAP, GFRA4, GGT5, GP1BA, GPR37L1, GPRIN3, GREM2, GRHL3, GRK6, HHLA2, HOXC11, HOXC9, HOXD12, HOXD13, HRH2, HTR2A, IGSF10, IGSF11, IKBKE, IL17REL, IL22RA1, IL4I1, INHBB, IRX1, IRX2, JAML, KCNE4, KDR, KRT18, KRT8, LAMB3, LAMC2, LGR6, LYRM9, MAJIN, MAL2, MAP7, MEOX1, MICALL2, MMP7, MPZL3, MSX1, MT-ND2, MUC2, MYL2, NDNF, NECTIN4, NFASC, NGEF, NICOL1, NRAP, NRARP, NTRK1, OCLN, OLFM4, ONECUT2, PDZK1IP1, PDZRN4, PELP1, PENK, PHYHIPL, PIK3AP1, PKP1, PKP3, PLAAT1, PLEKHA6, PLEKHS1, POU2F3, PP2D1, PPDPFL, PPL, PSENEN, RALYL, RASD2, RASSF7, RBM47, RGS8, RHOV, RWDD2B, S100A16, SACK1G, SCEL, SDK1, SELP, SERPINB5, SETD1A, SFN, SFR1, SFRP2, SLC26A9, SLC39A4, SLC45A3, SOSTDC1, SPON2, SPP1, SPTLC3, SRGN, STEAP4, STYXL1, SYBU, SYNGR3, TBX22, TENT5D, TF, TFAP2C, TGM4, TMEM268, TMPRSS5, TRIM29, UPK1B, VWF, WFDC1, WNT6, XRRA1, XYLB, ZNF750
